Paper: PMC11929153
Gene lists read by software from the paper's tables and supplementary files (Rummagene). Names were converted to human gene symbols, whatever the organism studied; row order is not kept.

Column: GCC-64-e70040.nxml-TABLE_2-Gene; GCC-64-e70040-s003.xlsx-Foglio1-Unnamed_5
Genes (13): DNMT3A, BRCA2, BRAF, BRCA1, COL1A1, MLH1, KEAP1, GJB2, MUTYH, TP53, SDHA, FH, ATM

Column: GCC-64-e70040.nxml-TABLE_3-Gene
Genes (19): NUP93, BTD, SLC3A1, GAA, MMAB, TSHR, POLG, GALNS, TYR, IVD, ACADVL, GYG1, TNFRSF13B, RYR1, PEX1, C2, HERC2, ADA, PYGM

Column: GCC-64-e70040-s006.xlsx-Foglio1-Unnamed_5
Genes (18): PYGM, PEX1, IVD, TSHR, GYG1, SLC3A1, POLG, GALNS, RYR1, NUP93, HERC2, ACADVL, TYR, GAA, BTD, ADA, MMAB, TNFRSF13B
